Gene lists read by software from the paper's tables and supplementary files (Rummagene). Names were converted to human gene symbols, whatever the organism studied; row order is not kept.

Genes (237): SEC14L5, ETV4, LYPD1, USP43, AVPR1A, LRIG3, FMNL1, KRT25, KIFC2, NPTX1, ITGB4, PIP5K1B, CLEC14A, GRIK1, MICAL2, IGSF9, P2RY1, NFASC, LDHA, AMIGO2, SP8, STRN, JUNB, CP, ENTREP2, TSHZ3, CA12, NECAB1, MAL2, BRINP1, THRB, MPP3, NR4A3, MSC, PATJ, RNASE1, COL6A3, HRH1, KCNH3, HHIP, THPO, GABRD, IL18, MREG, DLGAP3, HMCN2, TENT5A, DNAJB5, NGEF, GAB1, MAB21L1, TMEM132D, ZBTB18, TGFBR3L, KCNH4, TMEM144, FSCN2, DRD1, PAMR1, EPHX4, HRH2, HSPG2, CRISPLD2, BEST1, RASGRP1, SYNPO, DRD2, PLXNB3, ENPP2, ST6GALNAC5, SLC22A2, ANKRD33B, PER2, STK32C, SH3GL2, CHD7, EBF3, SLC17A6, ANLN, EBF2, HDC, CNKSR2, KCNIP3, NOCT, RLBP1, ALDH1A1, CPLX3, LINGO1, SLC60A1, KLHL1, SCUBE3, QSOX1, PDE2A, EMID1, COL8A1, BCAS1, RBFOX3, SEMA3F, GATA3, LRP2, GPC2, ADAMTS4, ARC, NR4A1, PRMT8, TTC9B, KCNH5, NDFIP2, WNT3, PLD1, RGMA, RGS7, VSTM2B, MMD, CADPS2, FEZF2, SLC27A6, DOC2A, SSX2IP, CAP2, TAC1, BARX2, FBXW7, CEBPD, AK4, OLFM1, DLK2, CYP26A1, HTR3A, MMP17, NRGN, PHYHIP, CREB5, ALKAL2, FRMD7, EN2, SACK1G, LHX5, EGR1, EGR3, CMKLR2, ITGBL1, RASGRF2, FADS6, KCNG1, KCNQ4, SLC12A2, TMEM178A, C11orf97, GABRQ, NEXN, HOMER1, ST18, FKBP5, CDH9, OVOL2, SFXN5, SAMD11, KCNS3, PTGIS, ERBB3, ZIC1, LTBP2, SYNPO2L, SH3RF1, CRHBP, CTXN1, PLK2, BFSP1, B3GNT9, BDNF, CASQ1, AP1S2, POU4F2, RET, NGFR, BEND3, SLC35F3, HIPK2, CAMK2A, CD163, SLC16A9, RASSF5, MCHR1, ALOXE3, NDST4, AKAP5, SPP1, ZNF37A, NPTXR, GNG13, TRHDE, RGS4, IRX5, MAN1A1, CHRD, NAB2, ITPRIPL1, OTUD7B, ZFHX4, CHRNA2, NPAS1, CPM, SYNDIG1, INKA2, FBXL16, NECAB3, MAP3K5, MEIS2, FRZB, IRX1, SLC26A2, EPHB6, RGR, COL1A1, DMRT2, POSTN, YJEFN3, GFRA1, SPTBN2, FBN2, COL6A2, EYA1, TRAM2, NOTUM, TCF7L2, FAM131A, MGAM, KCNQ5, PLEKHH1, MCAM, PDE1A, KCNK1, SLC26A4, COL12A1, RTN4R, SSTR2
Column: mmc2.xlsx-PN1PN2vPH1PH2PH3p0_05_1_5FC_XXg-Unnamed_8
Caption: 158 DEGs between EGFRi-HX and NX (118 up-regulated and 40 down-regulated) (Figure 5A and **Data S1**)  Data S1. DEG Analysis between HX versus NX, Related to Figures 5, 6, and 7

Genes (655): HOMER2, IL18, MICU3, HECW1, MBOAT1, DUSP5, VRK1, SEMA3F, RPS6KA5, MREG, MEF2C, SH3GL2, LYVE1, SYT13, ELFN1, CHRD, TRPM2, FGF18, HTR7, GJB3, MCM3, ADAMTSL5, SMURF1, SLC35G2, PLCH2, ENPP5, SLC2A6, CSF1, ZBTB16, SPATS2L, TNFAIP8, BTBD10, GLRB, DLGAP1, PLD1, LPL, ARMCX5, ABTB3, AGT, CYBA, RTP1, OCIAD2, MTUS1, GALNT9, OCEL1, ARHGDIG, HCN1, TSHZ3, CA14, KCNJ6, NIPAL4, NXPH2, NELL2, WSCD1, CLSTN3, CD99L2, MAPT, NAPB, MINAR1, QTMAN, SCNN1B, FRRS1L, SYP, NEUROD6, MGAM, GNAL, NME6, ARHGEF37, DMRTA2, C10orf90, PLXNB3, ZSWIM5, KCNJ13, MAPK8IP2, CPNE5, DOC2A, NR4A3, DNM2, S100A4, PDGFC, WDR7, CSRP1, UGT8, TTC9B, PRKAR1B, SGPP2, PHF24, IL4R, EVPL, SEMA4D, FEZF2, STRIP2, COL9A3, TP53BP2, RAB15, SOWAHA, RASGRF2, MFRP, CDK5R1, SPRED2, GPR162, CDO1, THEM6, ERC2, MAPK3, MIF4GD, GDAP1, GRIA4, ADCY5, SIRT2, RAB6B, GPRIN1, FRMPD4, MME, AGTPBP1, RTN4R, ABCG4, SAMD4A, RIMS1, CARMIL2, SLC25A16, AMPD2, NXPH1, MMP28, RIMS3, VSTM2L, NENF, RNF11, GRK2, MCAM, ROGDI, ADCY1, MORN4, STAU2, SPHK1, FBXO2, MITF, LRCH4, SLIT1, BEND6, LLGL1, CAMK2G, LARGE1, PACSIN1, SYN1, SYT1, CTNNBIP1, P2RY2, TSPAN13, NRG1, FBXW7, SLIT2, HPRT1, GRM2, MAG, SATB1, SNPH, OVOL2, OLFM3, GFAP, MARCKSL1, SLC6A17, SLC45A4, FBXO15, CHRNA2, SOBP, IRS2, KCNJ9, LIMK1, CADM3, UBQLN1, CNMD, SCG5, CAMSAP3, CYP26A1, RAPGEFL1, MAP2K4, EZH2, RUNDC3A, ATP6V1C1, RD3L, NOCT, TRIM47, TUBB4B, CHL1, NPAS1, NCOA7, SNCA, CA10, KCNK2, MRC2, TFEB, PTPDC1, ARRDC2, REC8, COL18A1, GRIK1, TMPRSS7, GPD1, TPH2, CHRNB2, MAST1, SMIM5, CC2D1B, SLC6A1, GIPR, FKRP, IGSF9, KCNH3, KCNC2, MPPED2, CNTN6, PCP4, TMEM144, FSTL1, SNCB, KLHL25, THRB, NUAK1, FGF1, TJAP1, MATN2, SH3RF1, ZDHHC21, NEXN, SYNDIG1L, ZRANB3, GPM6A, CORO1B, KCNC3, BDNF, PNOC, LDHA, KIF5A, SYT3, OSBPL5, PPM1H, RGS6, KHDRBS3, RAB3B, JPT1, ARHGAP44, ENPP1, PRNP, NKD1, OPALIN, NECTIN1, NELL1, ITGA11, SLC6A13, LRFN1, PENK, CFAP90, PPP1R14A, TTC16, DACH1, GLIPR1, YPEL3, PRDM8, HMCN2, ASAP2, ROBO1, VSNL1, KCNJ16, DYNC2I1, SLC10A4, MAP3K11, ELMO3, SSTR1, YPEL1, NOL4, KIF3C, FOXS1, CHD5, DIS3L2, ST3GAL1, CCHCR1, NECAB1, IQSEC2, VIPR1, TBX6, SSTR2, NCALD, HTR3A, BFSP1, AVL9, NALF1, IQSEC1, TMEM59L, CHAC1, NRXN1, CAMKK2, MPP3, B4GALT2, ADRA2C, SMARCA2, ABCA3, TSPAN17, RTKN, TMEM215, NRG3, NFE2L3, UACA, PLPPR4, TMC8, HS3ST2, LYRM7, ENTR1, ELAVL2, SSPN, SLC6A9, LRFN2, P2RY1, ATP13A2, ADGRA1, CTIF, HHIP, RET, ATP2B3, TMEM151B, TMEM178A, FCGRT, VSTM2A, SOX8, EPHB2, TSPAN2, LNX1, ZIC1, ARHGEF19, PLCH1, PPP3CB, MDK, LRATD2, PANX2, FLNA, COBLL1, SYNGR1, SH2D3C, LRRC10B, CMIP, GRIN2D, OLFM1, SLC6A15, CTNS, SLC36A1, EXOC6, CEP170B, BRINP2, ENKD1, ATCAY, SLC45A3, BCAR3, TLCD3B, ENPP6, PRSS16, CACNA1G, ARHGAP10, BRINP1, RNH1, PDE7B, IGSF21, PDE1B, IQSEC3, STX1A, TXNRD3, TRIM37, DAPK1, PHLDB1, KCNK12, TUBG1, ST18, FBLN1, VIM, ZYX, SLC44A1, C1orf115, FMOD, RPP25, DKK3, CPLX3, TMTC4, RGS9, NPTXR, TMEM120B, TMEM145, LINGO1, FAM222A, ELOVL1, KRT25, TUB, SNX10, MAP4K4, RIMS4, ENC1, ARNT2, MLIP, ST6GALNAC5, CARHSP1, LIN7A, NAV3, NMNAT2, CACNG2, SLC35D3, DNAJC12, DRD1, TMC6, NR2F1, OTUD7B, MAN1A1, STRA6, RASL10A, NRIP3, SEC14L5, TRNP1, GABBR2, SLC2A5, ADAMTS4, MFAP4, TMEM132D, PTPRN, RGS7, LMO1, SRPK3, CRADD, YPEL2, MOB3B, PLEKHH1, GABRB2, CACNA1I, GFRA2, SLC8A1, PNMA2, STRIP1, LRRC4, STXBP6, SKAP1, FBXL2, ARSB, GAL3ST1, PTN, PAFAH1B3, NRIP2, UGCG, PPFIA3, GSN, ZDHHC22, BRSK2, KCNV1, PAK5, MYLK, SLC39A10, SGK2, GFRA1, MPZ, NPTX1, GPR88, LRIG3, PCDHAC2, BEAN1, GRK3, SPSB1, LYNX1, VSTM5, UBE2C, PPP1R1B, SYNPO2L, SERTM1, SLC12A5, ORC1, ALDH7A1, CBLN2, KCNAB2, NUDT14, PLXNA1, BARX2, JAZF1, BOK, CNRIP1, STXBP5, STMN2, FZD10, ABL1, KCNB2, KCNN2, HSPG2, GABRA3, CA12, CD82, FBXO41, SYTL1, NFKBIE, GLIPR2, LRFN5, PTMA, TMC7, TMEM254, PLOD3, YWHAH, MPP2, ADGRG7, ZDHHC9, RAB7B, NBEA, NECAP1, NECAB3, FAM117A, UNC5A, BCAS1, SLC18A3, SH3TC2, PIEZO1, RASL11A, SLC4A10, NFASC, TMEM9, SLC9A6, VOPP1, NMT2, NEGR1, UBASH3B, BMERB1, PDE10A, TMEM266, TRHDE, ERBB3, CDH19, LRRN1, DNAJC6, PIP5K1B, LRRC45, PIP5K1C, ARHGAP17, GDNF, ADAM12, GPR26, SOX10, LPAR1, REM2, BAG2, ANKRD13A, CDKL2, RIN2, ARX, PXDN, DCLK1, BANK1, LRRC1, TRIM7, PARD3, RASL11B, TRAF3, DNM1, MATK, APBA2, ZBTB18, AKT3, GADD45B, LIPH, CNP, ABHD4, GFOD1, MYO1D, SPOCK1, CLSTN1, METTL22, PLEKHA1, DSCAM, SGTB, SLC12A2, CFAP251, B3GNT7, DLX6, COQ10B, KCNK1, CAMK2A, ASPH, RYR3, PLTP, GPR22, IRGQ, LTBP2, MAP3K9, KIAA1755, MEIS2, TKTL1, KCNQ3, RBP1, MAPK15, DOP1B, ISL1, CACHD1, PPP1R9B, CASQ1, RHNO1, SHMT1, TAC1, RXFP1, LEPR, KCNS3, ADORA2A, ANGPTL2, FAM124A, WDR47, TP53INP1, TNC, B4GALT6, GCA, VSTM2B, RNF157, ZNF503, ATXN7L3, NPR3, CDH11, CAVIN1, MGLL, OTOF, ADCY2, RASSF10, CHRNE, PLA2R1, KCNJ2, CRH, TMEM278, EFR3A, EPHX4, ENPP2, KCNMB4, CARS2, PTPN7, RHOBTB3, MAPK10, SYNGR3, SHROOM1, PDE1A, UBE2QL1, LZTS2, SH3RF2, GALNT17, ETNK2, RIC3, MAML3, LANCL2, TLN1, RARRES2, DRD2, PLEKHG3, FBXO39, SEPTIN6, VAT1, INSC, RND2, SEMA6B, JAM3, SPTBN2, CHRDL1
Column: mmc4.xlsx-Ph1Ph2Ph3vPe2Pe3p0_1_1136-Unnamed_12
Caption: and NX (118 up-regulated and 40 down-regulated) (Figure 5A and Data S1, S2, and **S3**)  Data S3. DEG Analysis between EGFRi HX versus HX, Related to Figures 5, 6, and 7

Genes (117): GRIN2D, PTGS1, NTRK1, DLX1, PLLP, A2M, C1QB, RBP1, TLCD3B, PDE10A, LHX8, CYBA, PDYN, C1QA, FA2H, EVPL, TMC7, HRH3, DRD2, TMEM278, NTS, PCP4L1, PENK, DRD1, FGFBP3, SYT13, C1QC, ADAMTSL5, RPP25, ITGA11, GPR88, RIMS3, RIMS4, S100A4, SLC4A11, MFAP4, GLIPR1, KLK6, ADORA2A, WFS1, TPD52L1, ADCY5, KLHL25, PPP1R1B, SLC35D3, ELAVL2, OTOF, NPTXR, NCKAP1L, KCNE5, NPAS4, RAB7B, S1PR5, STRIP2, SYNDIG1L, ADGRG7, EFHD1, THBS2, GRM2, PTPN7, MME, MRC2, GJC2, OPALIN, KCNK12, CALCR, CENPE, FIBCD1, PRR5L, ISL1, SPHK1, GPR22, SERTM1, CRH, ELMO3, SCNN1B, ADRA2C, GPRIN1, MDK, MINAR1, KCNJ2, ERMN, PLXNA1, CACNA1G, MPPED1, SLIT1, MDGA1, PLTP, CX3CR1, PIK3CG, RD3L, ZDHHC22, CCR5, SLC2A5, LPL, CPXM2, SLC5A11, P2RY2, IGSF21, MAL, TMEM215, TAC1, ARHGAP6, ARX, STRA6, NFE2L3, RBP4, GNAL, RGR, SSTR1, SIX3, GABBR2, ELOVL1, ANKRD34B, RGS9, C1orf115, DACH1
Column: mmc3.xlsx-PN1PN2vPE2PE3p0_05_174-Unnamed_11
Caption: between EGFRi-HX and NX (118 up-regulated and 40 down-regulated) (Figure 5A and Data S1, **S2**)  Data S2. DEG Analysis between EGFRi HX versus NX, Related to Figures 5, 6, and 7

Genes (137): VCAN, CRHBP, SEMA3F, OVOL2, ALKAL2, GABRD, DRD1, HCLS1, NFASC, LYPD1, BMERB1, BCAS1, SALL1, JAM3, LYNX1, FSCN2, EGR3, SOX10, HTR3A, NAPB, ZSWIM5, EYA1, LPAR1, AMIGO2, CSF1, ERBB3, ADRA2C, RBFOX3, THRB, RET, SEMA4A, LRP2, THY1, PLD1, UNC5B, CDK16, CSPG5, HIPK2, BRINP1, EZH2, ROBO1, CTNS, DLGAP1, SMURF1, KIF5A, EPHA7, PPP3CA, CAMK2A, PHF24, PHACTR1, CPLX3, SEMA6A, TWF2, DOC2A, NR4A3, CHRNA2, PLCB1, CACNB1, HRH2, SUN2, NEXN, MAPK8IP2, LHX5, NAB2, HRH4, FEZF2, NGFR, ZNF488, RGMA, HRH1, SYN1, GATA3, SH3GL2, GUCY1A1, JAG2, SULF2, PLOD3, BDNF, PACSIN1, GFRA1, VIM, EN2, TRAK2, DRD2, SERINC5, NPTX1, LRRC4C, NRN1, HHIP, MMD, ABL1, POU4F2, NR1D1, SLC17A6, VIT, SYNDIG1, PLK2, DLG4, ZNF536, CHD7, PTPRD, OLFM1, CADPS2, WNT3, KLHL1, ZIC1, YWHAZ, ZEB2, MAL2, ETV5, NSMF, GRM3, CYP46A1, GABRA4, GABRQ, GRIK1, IRX5, SYT1, SPTBN2, PPFIA3, AKT3, DLG2, RTN4R, MAP4K4, NRG3, LRRC4, RGS10, PLXNB3, NPTXR, HOMER1, POMGNT2, HECW1, FRMD7, RIMS1, SYNPO, IQSEC2, IGSF9
Column: mmc7.csv--Supplementary_Table_3_Gene_Symbols_and_Descriptive_Names_for_Heat_Maps_Shown_in_Figure_6
Caption: genes associated with them are shown for (C) and (D) in Data S5 and **S6**  Data S6. Gene Symbols and Descriptive Names for Heatmaps Shown in Figure 6

Paper: PMC7683340
